Paper: PMC7668053
Gene lists read by software from the paper's tables and supplementary files (Rummagene). Names were converted to human gene symbols, whatever the organism studied; row order is not kept.

Column: pnas.2018030117.sd01.xlsx-Dataset_S2-Unnamed_1
Genes (228): DUOX2 PRDX1 PDK1 CX3CR1 SEMA5A PTX3 MAP3K14 SFTPA2 TLR2 ELN DMBT1 AGTR2 HNF4G CXCL5 OPRK1 KLKB1 VIPR2 PAK4 IL31 CCL19 PTGDS PGR CIITA RNASE2 BMP3 SEMA5B CTF1 CXCL14 PDGFRA TNFRSF11B SEMA3A REG1A CD1C CD22 APOH LGR5 PLTP IL17D SERPINA3 CCL17 NR0B2 IGF1 CD244 ADIPOQ WFDC2 IFNGR2 APOD TGFB2 HMOX1 SPP1 OLR1 S100P NR1D1 FURIN NR4A2 DEFA3 ACTG1 AGER LBP IL18R1 NTF4 IL2RB SFTPD S100A2 LTBP4 TNFSF15 MPL GHRHR CCL7 FGF9 FGF8 MPO NRG1 PLAU AVPR2 CCL14 CXCL1 KL PI15 BMP5 SCG2 CD1E CDK4 S100A8 GIPR IL11RA TMSB10 SAA1 PGLYRP1 PF4 WFIKKN1 MMP12 S100A9 AGRP CCL20 BMP2 STC2 NFKBIB LIFR S100A12 MASP2 NR3C2 PCSK1 CR2 VIPR1 HSPA5 HCST FLT4 CCR1 LTF PLSCR1 AHNAK COLEC10 CRHR2 IL22RA1 LEP ADRB2 QRFP ROBO2 FOS HSPA8 OPRL1 GDF7 SEMA6D GAL IFITM1 SEMA4G XCL2 SCGB3A1 S100A11 IL17RE PROK2 CRABP2 FPR2 BMP1 CD40LG MASP1 CCL16 CXCL10 SLC11A1 CRLF1 PTN NR1H2 BMP4 C5 TAPBPL GDF15 VDR CD1A CCR8 SAA2 GDF10 DKK1 CCK VTN FGF7 IL17RB ARRB1 TNC CTSG LGR6 PLXNB1 ADRB1 IL1A NAMPT IL1R2 IL36R LCN2 DEFB126 ILK THBS1 JUN SLIT2 GFAP ITGB2 NPR3 IL1R1 PI3 ACVR1B BIRC5 CNTFR PLA2G2A SEMA6A IL33R CCL13 SYTL1 TNFSF4 CMTM6 CTSE CXCL11 ADM SPINK5 BID CTSB LEFTY2 TNFRSF13C NGFR AMELX FGFR4 CXCL9 FGF5 SCTR PPP3R1 PRF1 PTGER1 MMP9 CCL22 IL18RAP FPR1 ANGPT1 IL22 CXCL6 TNFRSF14 GREM1 NR2E3 CMKLR1 PGC SFTPA1 TSHR SEMA3E SEMA6B AQP9 ALB ITGAV IDO1 DEFB125 SEMA3B PLAUR

Column: pnas.2018030117.sd01.xlsx-Dataset_5-Unnamed_1
Genes (162): TCN1 SET KRT17 FBN1 ITGAV CENPE GFUS LBP CR1 IL1R1 S100A11 MCMDC2 PYGL HPRT1 CTSB MKI67 MGAM GSTO1 ACTG1 ITGAM SLC11A1 S100A9 RNASE2 SKA1 CCL7 FTH1 CLEC5A PLAU DEFA3 CDCA2 HSPA5 HSPE1 FPR1 MGST1 SELL VNN1 LCN2 CDA PKM QPCT IL18RAP SURF4 FPR2 MAST1 PFN1 MMP8 SLC2A3 ABRACL SIGLEC5 CBX3 PGLYRP1 HBA1 SLC2A5 CHI3L1 TXN RPS6 IDH1 KRT6A CXCR2 SLC39A11 LDHA MMP9 CXCL8 GCA MPP1 ITGB2 PKP1 CCL20 PLEK TPI1 PHPT1 FTL VNN2 PFKFB4 ARG1 KRT5 HBD MT2A TALDO1 S100A12 ILF2 PF4 SERPINB3 PDIA6 STXBP2 PTX3 CPD H4C13 LTF RIPOR2 GGCT RAP2C ALDOA NCF2 CCL13 CMTM6 OLFM4 BASP1 GNPNAT1 MMP2 PGD ADGRG3 SAA1 FCAR LMNB1 RAB10 PPIB HSPA8 PDCD5 RHOG CXCL1 CXCL10 CD177 CXCL5 TNFAIP6 H3-3A HBA2 SOD2 POSTN S100A8 PGM2 HBB ALB S100P RPIA GAPDH CCL19 SLC27A2 CXCL11 CXCL6 HSPB1 RPS3 CKAP4 DOK3 DDIT4 VASP ITGAX PRDX1 FKBP1A THBS1 CLEC4D TLR2 NME2 AMPD3 MPO ANLN ANPEP CXCL9 GLRX NUTF2 YBX1 TXNRD1 ST6GALNAC3 CD63 H4C9 CA1 DNAJC22 ENO1 PLAUR ACTN1 CAPZA1 PSMA2

Column: pnas.2018030117.sd01.xlsx-Dataset_6-Unnamed_1
Genes (231): ELOVL6 COL16A1 HSPB1 ITGAM CHI3L1 APOB LIMK1 ACE2 HBB TLR2 CXCL8 TBX18 CCL7 TRPA1 SRPX P4HA3 THBS2 PTX3 CD163 DKC1 CEACAM5 SERPINF1 TNFSF15 COL6A3 HNRNPF MFAP2 SERPINH1 RARRES1 YBX1 GPRC5B PRRX1 PCOLCE SERPINB5 MPO HMOX1 PHB1 MCM2 CFB CYP1B1 MS4A1 ITGA7 FBXO32 CIB1 TIMP1 PTPRZ1 COL5A2 SESN2 MMP8 FABP1 MMP14 EMILIN1 COLGALT1 ZNF267 CISD1 PLOD2 SELE EPHB2 FGF5 SLC2A1 GREM1 CLDN1 FURIN DMP1 DOK5 TMEM38B LTF LAMA1 NFKB2 TNFAIP6 ITGAX CTSK IRAK3 S100A8 MUC5B LDHA GGPS1 PLIN2 HBD IBSP IL18R1 CILP MMP3 FAP PTTG1 COL3A1 ECE1 PLSCR1 ADM ITGB2 S100A9 DGAT2 TRIB3 GPC1 LOXL2 COL15A1 LCN2 COL11A1 ADAM12 ADAMDEC1 CLCA2 FBLIM1 ACSL1 ENO1 FGF7 BUB1B FKBP10 POSTN MMP1 CXCL9 PLA2G2A MMP11 TGFBI MGAM NAMPT DKK1 CXCL5 COL1A2 THBS1 ITGB8 PKM LRRC15 FAM111B UCHL1 NFKBIB CXCL10 TRPM6 KRT17 PLTP PAPPA TNC P3H1 CCR1 CXCL11 ALB TOP2A ADAMTS9 CRLF1 CTSB PI15 COL1A1 UGT1A1 CXCL6 COL5A1 PFN1 SERAC1 CENPE CD248 MMP17 F8 FOXC2 ARG1 LMAN1 STMN2 MMP7 SPP1 WFDC2 TWIST1 AKR1C2 S100A2 SERPINE2 LEP ADGRG1 ADIPOQ SH3PXD2B FBN1 PCNA PDGFRA SLC11A1 HSPD1 ADAMTS2 CXCL1 VTN VCAN MMP9 SELL APOE MMP2 LOX RGS10 ADAMTS14 L1CAM PF4 SRXN1 COL10A1 THY1 ERN2 IGF1 SULF1 ITGAV ROR2 COL4A1 NGFR IFNGR2 GCLM TXN MSX2 SPOCK1 TNFRSF11B GDF15 CTHRC1 ADGRL4 COL6A1 CENPX SERPINE1 CXCR2 MMP10 C1QTNF6 HAND2 FERMT1 LIPG ITGA2 SULF2 CDK1 CTSL PLIN1 LOXL1 SLC6A6 ADAMTS5 GPC6 SULT1E1 MMP12 FBN2 COMP CCL20 IL1R1 LPAR1 LPAR2 HIF1A IGFBP5 NR1D1 LBP

Column: pnas.2018030117.sd01.xlsx-Dataset_7-Dataset_S7_DESeq2_results_for_genes_identified_in_a_CRISPR_screen
Genes (102): PTBP1 TGFB1 LDB1 ZFHX3 SH3YL1 TP53 ARID1A PCBP2 SMARCE1 SMARCD1 HMGB1 CTSB OSBPL8 TAF13 EIF3D TRAF3 HMGXB4 LGMN STRAP MNAT1 GEMIN7 DDX20 RBBP4 ERCC3 ERCC2 GEMIN4 SMARCB1 GZF1 ZMYM2 EIF2D SMARCA1 GTF2H3 RAD54L2 CREBBP EIF3A CDK7 EIF3L CSTA SMARCC2 SMARCD2 ACE2 KDM1A MCTS1 HIRA UBXN7 NONO KAT14 DYRK1A CTSL BPTF SPTY2D1 SMG5 ADAT2 CCNH KDM6A EMSY PIAS2 EIF2AK4 EIF3F GTF2H2 CDKN1A SERTAD4 GEMIN5 EIF3G POP5 DPF2 GEMIN2 TIMM10 ZNF250 SERPINB13 CABIN1 CST6 KCNG4 MMS19 CTSV RUNX3 SMARCA5 ACTL6A SMAD4 MED16 JMJD6 GTF2H1 ARID1B PHIP SSB SMARCA2 GTF2H4 PIAS1 DENR GEMIN8 RYBP SMARCA4 GEMIN6 ZPR1 SMARCC1 XRCC3 TRIP12 EIF3B SMAD3 PSME3 NDOR1 DDX42

Column: pnas.2018030117.sd01.xlsx-Dataset_8-Dataset_S8_DESeq2_results_for_genes_identified_via_interactome_studies
Genes (332): AGPS SELENOS TMEM97 PKP2 NDUFB9 RALA UBXN8 RBX1 NSD2 USP13 NEU1 PLOD2 FYCO1 CLIP4 ERO1B PRRC2B TBKBP1 NUP210 QSOX2 MTCH1 G3BP2 RAB1A PLD3 UPF1 ARL6IP6 C1orf50 HDAC2 ETFA PDZD11 DCAKD BAG5 LARP4B PRIM2 DNAJC19 SIRT5 COQ8B PDE4DIP ZC3H7A NPTX1 SEPSECS VPS39 MEPCE TRIM59 DNMT1 AP2M1 EDEM3 AP2A2 CRTC3 TLE5 NHERF1 RAB5C TUBGCP2 TOR1A ZNF503 ATP6V1A SUN2 CHPF POLA2 FOXRED2 GHITM POGLUT3 SCARB1 TIMM10 COL6A1 CHPF2 ADAMTS1 ANO6 TOR1AIP1 CSNK2A2 GPX1 SLC30A7 MAP7D1 PUSL1 RAE1 NGDN RAB2A TIMM29 PCNT CYB5R3 JAKMIP1 PLEKHF2 MOGS ELOB SLC27A2 TBCA BCS1L TLE3 FAM162A VPS11 ATE1 DNAJC11 RDX NLRX1 SLU7 RHOA INHBE SRP54 CEP68 SNIP1 MDN1 PLEKHA5 ERP44 TSLIG3A HOOK1 FBN1 PRKACA BCKDK ATP13A3 TM2D3 CYB5B CUL2 ACSL3 PIGO HSBP1 ECSIT GPAA1 TIMM10B IMPDH2 GGCX WASHC4 RAP1GDS1 FBN2 EXOSC3 GCC2 NUP98 ACADM OS9 GFER PABPC4 RAB8A GLA SLC30A9 CNTRL ABCC1 GCC1 REEP5 TMEM39B NDFIP2 CCDC86 FKBP10 NUP214 ZC3H18 ACAD9 RAB10 PRIM1 MOV10 TUBGCP3 GTF2F2 NDUFAF2 GOLGB1 TARS2 ATP1B1 MFGE8 TOMM70 ARF6 MRPS27 AATF DDX21 YIF1A INTS4 STC2 GRPEL1 ERLEC1 MAT2B CIT AKAP8L PVR RAB18 HMOX1 RBM28 HS2ST1 NGLY1 NEK9 DCTPP1 TYSND1 GRIPAP1 GGH RBM41 CWC27 ERC1 POLA1 UBAP2L NAT14 CEP43 ZYG11B GIGYF2 FAR2 TCF12 PRKAR2B PIGS SIL1 PABPC1 NUP62 PTBP2 ALG8 NOL10 LMAN2 GORASP1 ALG5 USP54 ERMP1 GOLGA7 NARS2 RETREG3 SLC25A21 RAB7A FBXL12 PTGES2 SRP19 TIMM8B TAPT1 THTPA TBK1 ATP6AP1 POFUT1 BRD2 POGLUT2 SLC30A6 PMPCB LARP1 MARK3 HEATR3 NIN ELOC TIMM9 WFS1 PLAT UGGT2 CLCC1 EIF4E2 HYOU1 NUP88 PITRM1 CENPF NINL NUTF2 EMC1 RPL36 CEP112 AASS SPART SCCPDH BZW2 SRP72 MRPS25 ATP5MG SIGMAR1 GNB1 NUP58 MIPOL1 SBNO1 UBAP2 DDX10 PRKAR2A LOX CEP350 REEP6 POR AKAP9 GOLGA2 TRMT1 RAB14 PSMD8 STOM HS6ST2 NPC2 PPT1 RNF41 MIB1 MRPS2 AKAP8 HECTD1 SCAP CEP135 COLGALT1 ERGIC1 MTARC1 RTN4 STOML2 COMT DPY19L1 MYCBP2 CDK5RAP2 FKBP15 GOLGA3 MPHOSPH10 FAM8A1 GDF15 ITGB1 EXOSC2 IDE AAR2 ADAM9 EXOSC5 RRP9 FBLN5 EIF4H ZNF318 F2RL1 BRD4 MARK1 SLC44A2 DCAF7 CEP250 CSNK2B CISD3 IL17RA GNG5 EXOSC8 MRPS5 ALG11 TLE1 RIPK1 SAAL1 PMPCA DPH5 G3BP1 NUP54 AP3B1 SDF2 TMED5 PCSK6 SMOC1 CHMP2A FASTKD5 PPIL3 CSDE1 MARK2 NDUFAF1 FKBP7 LARP7 ZDHHC5

Column: pnas.2018030117.sd01.xlsx-Dataset_9-Dataset_S9_DESeq2_results_for_genes_identified_in_a_GWAS_along_with_their_associated_chemokine_ligands
Genes (10): CCR9 CCL25 XCR1 CXCL16 FYCO1 CXCR6 SLC6A20 XCL2 XCL1 LZTFL1

Column: pnas.2018030117.sd01.xlsx-Dataset_10-Dataset_S10_Mass_spectrometry_results_for_genes_identified_in_a_CRISPR_screen
Genes (8): CTSB RBBP4 CSTA NONO CTSL LGMN UBXN7 ACTL6A

Column: pnas.2018030117.sd01.xlsx-Dataset_11-Unnamed_2
Genes (26): RPL36 RHOA GNB1 ATP1B1 TOR1AIP1 COL6A1 ERLEC1 FYCO1 PRKACA ERGIC1 AP3B1 HMOX1 REEP5 PRKAR2B ALG5 MFGE8 SLC30A7 WFS1 RDX FKBP10 UPF1 PRKAR2A DCTPP1 STOML2 RALA TMED5
